Paper: PMC8518665
Source: Rummagene, which extracts columns of genes from supplementary tables. Genes are given as human symbols even where the study used another organism, and not in the table's order.

Column: CPT-110-897.nxml--Enzyme_transporter_protein
Caption: No studies have characterized cytochrome P**4**  Predicted changes in major drug‐metabolizing / transport protein activities during hormone therapyCYP1A2CYP2B6CYP2C9CYP2C19CYP2D6CYP3A4UGT1A1UGT1A4P‐glycoprotein
Genes (8): CYP2C19, CYP1A2, UGT1A1, CYP2D6, CYP3A4, CYP2B6, UGT1A4, CYP2C9
